Paper: PMC3787936
Gene lists read by software from the paper's tables and supplementary files (Rummagene). Names were converted to human gene symbols, whatever the organism studied; row order is not kept.

Column: pone.0071568.s002.doc-0-Gene
Caption: Primers were designed based on the sequence of each gene by using Premier 5.0 (**Table S1**)  The primers of fat metabolism related genes. (DOC)  Click here for additional data file
Genes (7): SLC2A4, FASN, ADIPOQ, LIPE, SLC2A1, PNPLA2, LPL
